Paper: PMC11731550 (part 2 of 3)
Gene lists read by software from the paper's tables and supplementary files (Rummagene). Names were converted to human gene symbols, whatever the organism studied; row order is not kept.

Column: 12864_2025_11223_MOESM7_ESM.xlsx-co-DEMs-Supplementary_Table_S7_The_expression_levels_of_co-DE_mRNAs_in_LDvsSF_and_LDvsVF
Genes (2063): AARSD1, ABAT, ABCA10, ABCA9, ABCC11, ABCC5, ABCC8, ABCF2, ABCG2, ABHD11, ABHD15, ABHD17C, ABHD6, ABLIM2, ABRA, ABRACL, ABTB3, ACACA, ACACB, ACADL, ACAP2, ACAT2, ACE2, ACER2, ACER3, ACLY, ACO2, ACOT2, ACP5, ACRBP, ACSBG1, ACSL5, ACSL6, ACSM5, ACSS2, ACSS3, ACTA1, ACTB, ACTC1, ACTN1, ACTN2, ACTN3, ACTN4, ACTR2, ACTR3, ACTR3B, ACVR1C, ACVR2B, ACYP2, ADAM17, ADAMTS12, ADAMTS15, ADAMTS16, ADAMTS18, ADAMTS20, ADAMTS4, ADAMTS5, ADAP2, ADCY1, ADCY2, ADCY5, ADCY9, ADCYAP1R1, ADD2, ADD3, ADGB, ADGRA2, ADGRE3, ADGRG6, ADGRL4, ADIPOQ, ADIRF, ADM, ADORA1, ADRA1A, ADRB1, ADSS1, ADSS2, ADTRP, AGBL1, AGFG2, AGL, AGPAT2, AGPAT5, AGTR1, AHR, AIDA, AIF1, AIF1L, AK1, AKAIN1, AKAP11, AKAP12, AKAP6, ALAS1, ALDH1A1, ALDH1A3, ALDH1L2, ALDH3B1, ALDH9A1, ALDOA, ALG8, ALK, ALKBH5, ALOX5, ALPK1, ALPK2, ALPK3, AMOT, AMPD1, ANGPTL7, ANGPTL8, ANK1, ANK3, ANKRD1, ANKRD2, ANKRD23, ANKRD29, ANKRD6, ANKRD9, ANO1, ANO10, ANO3, ANO5, ANPEP, ANXA1, ANXA2, ANXA4, ANXA5, AP1G2, AP1S1, AP1S2, AP3S1, APBB1IP, APH1B, APOBEC2, APOE, APOLD1, AQP3, AQP4, AQP7, ARAP2, ARFGAP2, ARFGAP3, ARHGAP11A, ARHGAP25, ARHGAP29, ARHGAP30, ARHGAP31, ARHGAP4, ARIH2, ARL6IP1, ARMCX1, ARMCX4, ARPC1B, ARPC3, ARPC5, ARSB, ART3, ARX, ASAP3, ASB1, ASB12, ASB14, ASB15, ASB16, ASB18, ASB2, ASB4, ASB5, ASGR1, ASGR2, ASPH, ASPM, ASPN, ATAD5, ATCAY, ATF4, ATF5, ATG4C, ATG4D, ATG9A, ATL3, ATP10D, ATP11C, ATP12A, ATP13A3, ATP13A4, ATP1A2, ATP2A1, ATP2B2, ATP2B4, ATP5MC1, ATP6AP2, ATP6V0D2, ATP6V1A, ATP8A1, ATP8B4, ATP9B, ATXN3, AXL, B3GALNT2, B3GALT1, B3GAT1, B3GNT6, B4GALNT3, BACH2, BAG2, BAG4, BCHE, BCL2L13, BCL7A, BCS1L, BDKRB2, BEGAIN, BEST3, BGN, BIN1, BLCAP, BLNK, BLTP3B, BNIP3L, BOLL, BPGM, BTBD1, BTG3, BTK, BTNL9, BUB1B, BZW1, BZW2, C1QA, C1QB, C1QC, C2CD2, C3, C3AR1, CA10, CA14, CA3, CABLES1, CACNA1S, CACNA2D1, CACNA2D2, CACNB1, CACNG1, CACNG4, CACNG7, CALCRL, CALD1, CALM3, CALML6, CALU, CAMK1, CAMK2A, CAMK2B, CAMSAP1, CAND2, CAP1, CAP2, CAPG, CAPN11, CAPN3, CAPZA1, CARD11, CARD14, CARD6, CARD9, CARHSP1, CARNS1, CASP1, CASP4, CASP8, CASQ1, CASQ2, CASTOR2, CASZ1, CAV1, CAV2, CAV3, CAVIN2, CAVIN3, CAVIN4, CBLN4, CBR1, CCDC112, CCDC13, CCDC138, CCDC141, CCDC167, CCDC197, CCDC3, CCDC50, CCDC80, CCDC88A, CCDC88C, CCDC92, CCL3, CCL8, CCNB1, CCNB2, CCNE2, CCNF, CD14, CD163, CD1E, CD200, CD200R1L, CD24, CD248, CD2AP, CD300E, CD300LG, CD36, CD37, CD47, CD53, CD68, CD83, CD84, CD9, CDC34, CDC42BPG, CDC7, CDCA4, CDCA8, CDH1, CDH13, CDH15, CDH17, CDH19, CDH20, CDH24, CDK14, CDK6, CDKL4, CDKN1C, CDKN2B, CDNF, CDON, CDR2L, CDS2, CEACAM1, CEBPA, CECR2, CENPH, CEP112, CEP55, CEP85, CEP97, CERS6, CFAP161, CFI, CFL1, CFLAR, CGN, CGNL1, CHAF1A, CHEK2, CHI3L1, CHL1, CHMP4C, CHRDL1, CHRDL2, CHRNA1, CHRNA3, CHRNB1, CHRND, CHRNE, CHST2, CHST3, CIART, CIB4, CIDEA, CIDEC, CILK1, CIPC, CKB, CKM, CKMT2, CLCN1, CLCN4, CLCNKA, CLDN15, CLDN4, CLDN5, CLEC12A, CLEC1A, CLEC3B, CLEC4D, CLEC4E, CLEC5A, CLEC7A, CLIC1, CLIC2, CLIC4, CLIC5, CLIP1, CLIP4, CLN5, CLSTN3, CLU, CMBL, CMKLR2, CMPK2, CMSS1, CMTM3, CMYA5, CNBP, CNDP2, CNKSR1, CNKSR2, CNTLN, COBLL1, COL11A2, COL18A1, COL4A1, COL4A2, COL4A4, COL5A2, COL5A3, COLQ, COQ8A, CORO2B, CORO6, COTL1, COX6A2, COX7A1, COX7A2, COX8A, CP, CPAMD8, CPEB3, CPLANE1, CPNE8, CR2, CRAT, CREBL2, CREM, CRHR1, CRISPLD2, CRKL, CROT, CRYAB, CRYBG1, CSF1, CSF1R, CSRNP3, CSRP3, CST6, CSTB, CTDNEP1, CTNNA3, CTSC, CTSH, CTSS, CTSZ, CTXN3, CUEDC1, CUL4B, CUTC, CXADR, CXCL12, CXCL16, CXXC5, CYB5A, CYB5R1, CYBA, CYBB, CYP20A1, CYP27A1, CYP2J2, CYP39A1, CYP4F2, CYP4V2, CYP7B1, CYRIA, DAB1, DAB2, DAPK1, DAPK2, DBF4, DBI, DBN1, DBNDD2, DCAF6, DCBLD2, DCLK1, DDC, DDHD1, DDHD2, DDIT4L, DDO, DDR2, DDT, DEAF1, DECR1, DEGS1, DENND2D, DENND6A, DES, DET1, DGAT2, DHCR24, DHDH, DHFR, DHRS7, DHRS7C, DHRS9, DIAPH2, DIRAS1, DKK1, DLG2, DLG5, DLL4, DLX4, DMAC2, DMBT1, DMD, DMRT2, DMXL2, DNAJB5, DNASE1L3, DNASE2, DNMBP, DOCK5, DOCK8, DOK2, DOK5, DOK6, DOK7, DPP7, DPP9, DPY19L1, DPY19L3, DPYD, DRAM1, DRD2, DTL, DTNA, DTX3L, DUOX2, DUSP2, DUSP22, DUSP26, DUSP29, DUSP3, DUSP4, DUSP6, DUSP8, DVL1, DYNC1I1, DYNLT3, DYRK1B, DZIP1, E2F6, EBF2, EBI3, ECHDC1, ECM1, ECM2, EDA2R, EDEM2, EDN1, EDNRB, EEF1A1, EEF1A2, EFEMP1, EFHD2, EFNA5, EFNB2, EGLN3, EHBP1, EHD2, EHD4, EIF2AK2, ELAPOR2, ELK3, ELN, ELOVL5, ELOVL6, ELOVL7, EMC9, EME1, EMILIN2, EML4, EMP1, ENHO, ENO3, ENOX1, ENPP2, ENPP5, ENTPD1, ENTREP1, EPAS1, EPB41L4A, EPCAM, EPHX1, EPHX2, EPM2A, EPN1, EPS8, ERBB4, ERCC6L2, ERFE, ERMP1, ERO1A, ESCO2, ESRP2, ESRRB, ESRRG, ESYT1, ETV4, EXOC1L, EXOC3L1, EXOC3L2, EYA4, F11R, F13A1, F3, F5, FABP3, FABP4, FABP5, FAH, FAHD1, FAIM2, FAM117B, FAM131B, FAM171A1, FAM171A2, FAM174A, FAM177A1, FAM184A, FAM20A, FAM228B, FAM229B, FAM241A, FAM241B, FAM43B, FAM78A, FAM78B, FAM91A1, FANCA, FAR2, FASN, FASTKD4, FAT1, FBN1, FBN3, FBP1, FBP2, FBXL4, FBXO16, FBXO31, FBXO40, FCER1G, FCGR1A, FCGR3A, FCN1, FEM1A, FER, FERMT3, FES, FFAR3, FFAR4, FGF1, FGF11, FGF12, FGF13, FGF2, FGFR1, FGFR2, FGFR4, FGG, FGL1, FHIP1A, FHL1, FHL3, FHOD1, FHOD3, FIGN, FITM1, FKBP11, FKBP14, FKBP9, FLI1, FLNA, FLVCR2, FMO4, FMO5, FNBP1, FNDC5, FOXM1, FOXN4, FOXO4, FOXO6, FOXQ1, FRAS1, FREM2, FRK, FRZB, FSD2, FSTL1, FUCA2, FUZ, FXYD5, FYB2, FZD1, FZD4, FZD7, FZD9, G0S2, G6PD, GAB2, GADL1, GALNT14, GALNT16, GALNT17, GALNT6, GALNT7, GALNT9, GAMT, GANC, GAPDH, GAREM2, GARIN5A, GAS2L1, GAS2L2, GBA2, GCGR, GDA, GDF11, GEM, GEN1, GGH, GGT7, GIPR, GJC1, GLA, GLIPR1, GLT1D1, GM2A, GMFB, GMFG, GMIP, GMPR, GNA15, GNAI1, GNAI2, GNAI3, GNB4, GNG2, GNS, GOLGA7B, GOLIM4, GOSR1, GOT1, GOT2, GPAM, GPC3, GPC6, GPD2, GPI, GPIHBP1, GPM6B, GPNMB, GPR108, GPR137B, GPR156, GPR157, GPR19, GPR34, GPR63, GPRC5A, GPRC5C, GPT, GRB10, GREB1, GRIN3A, GRIP2, GRM4, GRN, GRP, GRTP1, GSC, GSDMB, GSS, GSTA3, GSTA4, GSTT2, GTSE1, GUCD1, GUCY1B1, GULP1, GUSB, GYS1, GYS2, H3C11, HABP2, HACD2, HACD4, HAS2, HAUS1, HCFC1R1, HCK, HCLS1, HCRTR1, HDAC11, HDGFL3, HEBP1, HECW2, HELLS, HEXB, HGF, HHATL, HHEX, HIF1A, HIF1AN, HIP1, HJV, HK1, HK3, HLTF, HMCN1, HMCN2, HMG20B, HMGB3, HMGCL, HNF4A, HOMER1, HOMER2, HOXB6, HOXB7, HOXD1, HOXD8, HOXD9, HP, HPCAL4, HRAS, HRC, HRH2, HS3ST5, HSD17B11, HSD17B12, HSDL1, HSF1, HSP90B1, HSPA12A, HSPA13, HSPB1, HSPB2, HSPB6, HSPB7, HSPB8, HTATSF1, HTR7, ICA1, ICA1L, ID2, IDH1, IDH2, IDI1, IDUA, IFI16, IFI27, IFI30, IFI44L, IFIT5, IFITM10, IFNAR1, IFNAR2, IFNLR1, IFT52, IGDCC4, IGF1, IGFBP3, IGFBP4, IGFBP7, IGFN1, IGSF9B, IL10RA, IL13RA1, IL17RE, IL17REL, IL1R1, IL1RAP, IL1RN, IMPDH1, INCA1, INF2, INHA, INPPL1, INSC, INSIG1, IPO13, IQGAP1, IQGAP2, IRAK3, IRAK4, IRF4, IRX5, ISOC1, ITGA7, ITGA9, ITGB2, ITGB3, ITGB6, ITIH5, ITPKA, ITPRIPL1, IVNS1ABP, JAG1, JAM2, JPH1, JPH2, JSRP1, KBTBD12, KBTBD13, KCNA7, KCNB1, KCNB2, KCNC4, KCNG2, KCNH1, KCNH3, KCNIP2, KCNJ11, KCNJ12, KCNK17, KCNK3, KCNK5, KCNMB2, KCNN2, KCNN3, KCNN4, KCNQ4, KCNT1, KCTD10, KCTD12, KDR, KDSR, KEAP1, KIAA0040, KIF11, KIF1C, KIF22, KIF27, KIF4A, KIF6, KIFC3, KL, KLB, KLF10, KLF7, KLF8, KLHDC3, KLHL21, KLHL23, KLHL30, KLHL33, KLHL34, KLHL38, KLHL40, KLHL41, KLHL42, KLHL5, KNTC1, KPNA3, KREMEN1, KY, KYNU, L2HGDH, LACC1, LAMA4, LAMC3, LAPTM5, LARGE1, LASP1, LBP, LBX1, LCP1, LCP2, LDAH, LDB2, LDB3, LDHA, LDHB, LDLR, LEP, LEPROT, LGALS12, LGALS3BP, LGALS8, LGALS9, LHCGR, LHFPL2, LHFPL3, LHX6, LIMA1, LIN7A, LIN7B, LINGO1, LIPA, LIPE, LIPG, LMBR1L, LMCD1, LMO1, LMO4, LMO7, LMOD1, LMOD2, LMOD3, LPAR2, LPAR4, LPAR6, LPCAT1, LPIN2, LPL, LRAT, LRATD1, LRATD2, LRP1, LRP3, LRP4, LRRC14B, LRRC15, LRRC2, LRRC20, LRRC30, LRRC39, LRRC56, LRRC58, LRRC71, LRRC72, LRRC8B, LRRC8D, LRRN1, LRRTM3, LSAMP, LSS, LUM, LXN, LY9, LYN, LYNX1, LYZ, LZTS3, MACROD1, MAFA, MAL2, MALRD1, MAML2, MAN1A1, MAN2A1, MANEA, MANSC1, MAOA, MAP2, MAP2K2, MAP2K6, MAP3K20, MAP3K7CL, MAP7, MAP7D1, MAPK12, MAPK6, MAPKAPK2, MAPKAPK3, MAPRE2, MAPRE3, MAPT, MARK1, MARVELD1, MARVELD2, MAST2, MATK, MAX, MAZ, MB, MBD3, MBNL3, MCAM, MCAT, MCHR1, MCOLN3, MCU, MCUB, MDFI, MDFIC, MDGA2, MDH2, ME1, MED31, MEF2C, MEF2D, MEIS2, MERTK, METTL21C, MFAP3L, MFAP5, MFHAS1, MFN2, MFNG, MGP, MGST1, MIB2, MICAL1, MICAL3, MIEF2, MILR1, MKNK2, MLF1, MLIP, MLKL, MLLT11, MLLT6, MLXIP, MLXIPL, MLYCD, MMD, MMP12, MMP14, MMP19, MMP28, MMP9, MN1, MNMIP1, MOB1A, MOCOS, MOGAT1, MPEG1, MPI, MPP7, MPV17L, MPZL1, MRAS, MRLN, MROH5, MRPS25, MS4A7, MSI2, MSMO1, MSR1, MSRA, MSRB1, MST1, MST1R, MSTN, MSX1, MTAP, MTFR1, MTMR12, MTPN, MTURN, MUSK, MUSTN1, MX1, MX2, MYADML2, MYBL2, MYBPC1, MYBPH, MYCT1, MYD88, MYEF2, MYF6, MYH7B, MYL1, MYL11, MYL2, MYL3, MYL6, MYL6B, MYLK, MYLK2, MYLK4, MYMK, MYO18B, MYO1B, MYO1G, MYO5A, MYO6, MYOD1, MYOF, MYOG, MYOM1, MYOM2, MYOM3, MYOZ2, MYOZ3, MYPN, MYZAP, NACA, NADK, NAGA, NANOS1, NAP1L1, NAPRT, NAT1, NBDY, NCAM1, NCDN, NCF1, NCF2, NCF4, NCKAP1L, NCOA7, NCS1, NDE1, NDRG1, NDUFB7, NDUFB9, NEB, NEDD4L, NEURL1, NEXN, NFATC1, NFATC4, NFE2L1, NFIX, NHERF4, NIBAN2, NIM1K, NIN, NIPA1, NIPAL2, NIPSNAP3A, NKAIN1, NKG7, NKIRAS1, NLGN1, NLRC4, NME1, NMI, NMRK2, NNT, NOC4L, NOL3, NOS1, NOSTRIN, NOTCH2, NOVA1, NPC2, NPEPL1, NPL, NPLOC4, NPNT, NPR1, NR2F1, NR5A2, NRAP, NRBP2, NRIP3, NRP2, NRROS, NRXN1, NSDHL, NSMF, NT5C1A, NT5DC1, NT5DC2, NT5DC3, NT5E, NT5M, NTMT2, NTRK2, NTS, NUDCD3, NUDT5, NUS1, NXN, NXT2, OAF, OBSCN, OBSL1, OCIAD2, OLFML1, OLFML2A, OLR1, OPCML, OPRL1, OS9, OSBP2, OSBPL8, OSER1, OTUD1, OTUD7B, OTULINL, P2RX5, PABPC4, PABPC4L, PACSIN3, PADI1, PADI2, PAK3, PANX2, PAPSS1, PAPSS2, PARP12, PARP14, PARP8, PARP9, PARPBP, PARVA, PARVB, PARVG, PAWR, PBK, PBX3, PC, PCDH7, PCDH9, PCED1B, PCK1, PCK2, PCOLCE2, PCSK5, PDCD10, PDE1A, PDE2A, PDE3B, PDE4A, PDE4C, PDE4D, PDE4DIP, PDK2, PDLIM3, PDLIM5, PDLIM7, PDP2, PDZRN3, PEBP4, PECAM1, PEMT, PERM1, PEX5L, PFKFB1, PFKFB3, PFKFB4, PFKL, PFKP, PGAM1, PGAM2, PGD, PGK1, PGM1, PGM2, PGM2L1, PGPEP1L, PGRMC1, PHACTR2, PHACTR3, PHF24, PHKA1, PHKB, PHKG1, PHLDA1, PHLDB2, PHOSPHO1, PI16, PIGX, PIK3AP1, PIK3R6, PILRA, PINK1, PIP4K2B, PIPOX, PITX1, PITX2, PITX3, PKD2L1, PKIA, PKM, PKNOX2, PKP2, PKP4, PLAAT1, PLAT, PLAUR, PLCB2, PLCD4, PLCL2, PLD1, PLD2, PLEC, PLEKHG6, PLEKHG7, PLEKHO1, PLEKHO2, PLIN5, PLK2, PLN, PLOD2, PLPP7, PLS3, PLSCR2, PLTP, PLVAP, PLXND1, PM20D2, PMAIP1, PMM2, PNCK, PNMT, PNRC2, POLE4, POLG, POLR2I, PON2, POPDC1, POPDC2, POPDC3, POSTN, PPARGC1A, PPDPFL, PPFIBP2, PPIA, PPIB, PPIP5K2, PPM1E, PPM1H, PPM1J, PPP1R12B, PPP1R14C, PPP1R1A, PPP1R1B, PPP1R27, PPP1R3A, PPP1R3F, PPP1R42, PPP2R1B, PPP2R3B, PPP2R5A, PPT1, PRDM6, PRELID1, PREX2, PRG4, PRICKLE1, PRIMA1, PRKAA2, PRKAB2, PRKAG3, PRKCD, PRKCQ, PRKCZ, PRKX, PRNP, PROCR, PROS1, PRPS2, PRR32, PRR33, PRR5, PRR5L, PRRG1, PRRT3, PRRT4, PRSS33, PRUNE1, PSCA, PSKH1, PSME4, PSPH, PSTPIP2, PTCH2, PTGDR2, PTGR1, PTK2B, PTMA, PTMS, PTP4A3, PTPN12, PTPN6, PTPRJ, PTTG1IP, PUS7L, PXDC1, PYCARD, PYGL, PYGM, QPCT, QPCTL, QPRT, RAB11FIP1, RAB11FIP3, RAB12, RAB20, RAB32, RAB38, RAB3A, RAB3B, RAB7B, RAB8B, RABGGTA, RAD23A, RAD52, RALA, RAMP1, RAP1GDS1, RAPGEF1, RAPSN, RARRES1, RARRES2, RASEF, RASGEF1B, RASGRP4, RASL11A, RASSF2, RASSF4, RASSF9, RBBP8, RBFOX1, RBM11, RBM20, RBM24, RBM38, RBM47, RBP4, RBP7, RBPMS, RCAN1, RCL1, RCN1, REEP3, RENBP, REPIN1, RERGL, RETSAT, RGL1, RGN, RGS14, RGS19, RHNO1, RHPN1, RIBC1, RIDA, RILPL1, RIPK2, RMND5A, RNASE13, RNASE6, RNASET2, RNF123, RNF125, RNF144B, RNF152, RNF180, RNF34, ROBO3, ROBO4, ROCK1, RORC, RP2, RPL3, RPL3L, RRAD, RRAGC, RRAGD, RRBP1, RRM2, RSAD2, RSPO2, RSRC2, RTL5, RTN2, RTN3, RXFP2, S100A1, S100A10, S100A11, S100A12, S100A2, S100A5, S100A8, S100A9, S100B, S100G, SAMD11, SAMD9, SAMHD1, SAMSN1, SAR1B, SAT1, SBDS, SBK1, SBK2, SC5D, SCAMP5, SCD, SCHIP1, SCIN, SCN1B, SCN4A, SCN4B, SCN8A, SCPEP1, SCRIB, SCRN1, SCUBE3, SDF2L1, SDR16C5, SDR42E1, SDSL, SEC14L5, SEC24D, SEC31B, SECISBP2L, SEL1L3, SELENOO, SEMA4D, SEMA4F, SEMA5A, SEMA6C, SEPTIN7, SERPINB8, SESN3, SFRP2, SFRP5, SFT2D2, SFTPA1, SFXN1, SFXN2, SGCA, SGCD, SGCG, SGIP1, SGK2, SGO1, SGO2, SGPL1, SGSH, SGSM3, SH2D1B, SH3BGR, SH3BGRL, SH3BGRL3, SH3GL1, SH3GL2, SH3PXD2B, SH3RF2, SHANK1, SHANK2, SHCBP1, SHE, SHISA2, SHISA4, SHISA6, SHMT1, SHPK, SHTN1, SIK2, SIPA1L2, SIRPB2, SIX2, SIX4, SLA, SLAMF7, SLC11A1, SLC12A7, SLC13A3, SLC14A1, SLC15A3, SLC16A10, SLC16A11, SLC16A2, SLC16A3, SLC16A6, SLC16A7, SLC1A3, SLC22A16, SLC22A17, SLC23A2, SLC25A11, SLC25A12, SLC25A16, SLC25A17, SLC25A35, SLC25A4, SLC25A5, SLC26A2, SLC27A1, SLC29A2, SLC2A13, SLC2A3, SLC2A4, SLC2A9, SLC30A3, SLC35A5, SLC35G2, SLC36A4, SLC37A2, SLC37A4, SLC38A10, SLC39A1, SLC39A8, SLC43A2, SLC4A4, SLC5A9, SLC6A1, SLC6A2, SLC6A4, SLC6A6, SLC6A8, SLC6A9, SLC7A10, SLC7A7, SLC8A1, SLC8A3, SLC9A2, SLC9A5, SLC9D1, SLCO3A1, SLCO5A1, SLIT2, SLITRK4, SLN, SMAP2, SMARCC1, SMC2, SMIM10, SMIM11, SMIM14, SMOC1, SMPD3, SMPX, SMTNL1, SMTNL2, SMYD1, SMYD2, SNAI1, SNAI3, SNAPC1, SNCG, SNTA1, SNTB1, SNX30, SNX7, SOCS2, SOX11, SOX4, SOX6, SOX9, SPATA2, SPATA21, SPATA6L, SPATS2, SPECC1, SPG21, SPHK1, SPI1, SPIN2A, SPP1, SPRY3, SPTAN1, SPTB, SPTLC1, SPTLC2, SQOR, SRCIN1, SRD5A3, SRF, SRGAP1, SRGAP2, SRGN, SRI, SRL, SRPK3, SRPX, SRR, SS18, ST6GAL1, ST8SIA2, ST8SIA5, STAB1, STAC3, STAMBPL1, STAP1, STAR, STARD10, STARD7, STAT5B, STBD1, STIL, STIMATE, STK10, STK32A, STK39, STMN1, STRADB, STRIP2, STRN4, STS, STX12, STXBP1, SUCNR1, SULF1, SULT1A1, SULT1B1, SUSD1, SVIL, SWAP70, SYK, SYN2, SYNC, SYNE3, SYNGR1, SYNGR2, SYNM, SYNPO, SYNPO2, SYPL2, TACC2, TALDO1, TAOK3, TBC1D1, TBC1D2B, TBC1D30, TBC1D9, TBX15, TBXAS1, TCEA3, TCF19, TCF23, TCIM, TDRKH, TDRP, TECRL, TECTB, TEK, TENM4, TES, TESK1, TEX35, TF, TFDP2, TFEB, TFEC, TFPI, TGM3, TGM5, THAP11, THEM4, THOP1, THRA, THRSP, TIAM1, TIMP4, TINAGL1, TIPE2, TKT, TLCD3A, TLE3, TLK1, TLL1, TLR4, TLR7, TLR8, TM4SF18, TM6SF1, TMCC1, TMEM120B, TMEM135, TMEM143, TMEM144, TMEM145, TMEM165, TMEM179, TMEM181, TMEM182, TMEM184A, TMEM220, TMEM232, TMEM236, TMEM254, TMEM266, TMEM268, TMEM38A, TMEM38B, TMEM42, TMEM50A, TMEM50B, TMEM52, TMEM97, TMOD2, TMOD4, TMSB10, TMSB4X, TMT1A, TMT1B, TMTC4, TMUB1, TNFAIP6, TNFAIP8, TNFRSF10D, TNFRSF11A, TNFRSF12A, TNFRSF19, TNFRSF1B, TNFSF10, TNNC1, TNNC2, TNNI1, TNNI2, TNNT1, TNNT3, TOB1, TOB2, TOM1, TOP2A, TP53INP1, TP63, TPI1, TPM1, TPM2, TPM4, TPPP2, TRABD2B, TRAM1, TRARG1, TREM2, TRIM25, TRIM38, TRIM4, TRIM45, TRIM54, TRIM55, TRIM56, TRIM63, TRIM7, TRIM72, TROAP, TRPA1, TRPM6, TRPV1, TRPV2, TSHZ3, TSKS, TSPAN11, TSPAN12, TSPAN13, TSPAN15, TSPAN18, TSPO, TSPYL6, TTC21A, TTC9, TTC9B, TTPA, TUBA4A, TUBA8, TUBG1, TWF1, TWF2, TWIST2, TXLNB, TXNDC12, TYROBP, UBALD1, UBE2D1, UBE2G1, UBE2O, UBE2QL1, UBE3A, UBE3C, UBFD1, UBQLN2, UBR3, UCHL1, UCP3, UGCG, ULK1, UNC119, UNC45B, UNC79, UNC93A, UNC93B1, USP13, USP2, USP28, USP38, USP6NL, USP8, UTRN, VAT1, VAV1, VAV3, VDAC3, VEGFC, VGLL2, VGLL3, VIM, VIPR1, VNN2, VPS26A, VSIG4, VSTM1, VSTM2L, VTCN1, VWA2, VWA5A, VWA7, WASHC1, WDFY4, WDR93, WDSUB1, WDTC1, WFIKKN2, WFS1, WHRN, WIPF1, WIPI1, WNK2, WNT4, WWP1, XIRP1, XIRP2, XK, XPNPEP2, XYLT1, YBX3, YES1, YIPF7, YPEL3, YTHDF1, YWHAB, YWHAQ, YWHAZ, ZBP1, ZBTB18, ZC2HC1A, ZC3HAV1, ZCCHC12, ZCCHC24, ZCWPW1, ZDBF2, ZDHHC13, ZDHHC15, ZDHHC2, ZDHHC24, ZEB2, ZER1, ZFP30, ZFP36L1, ZFPM2, ZIC4, ZKSCAN2, ZMYND15, ZNF358, ZNF484, ZNF579, ZNF641, ZNF672, ZNF677, ZNF703, ZNF750, ZNF774, ZNF784, ZNF853, ZNF865, ZNRF1

Column: 12864_2025_11223_MOESM8_ESM.xlsx-919_upregulated_mRNAs_in_LD-Unnamed_5
Genes (797): AARSD1, ABAT, ABCC5, ABCC8, ABCF2, ABLIM2, ABRA, ABTB3, ACACB, ACO2, ACSM5, ACTA1, ACTC1, ACTN2, ACTN3, ACTR3B, ACVR2B, ACYP2, ADAMTS20, ADCY1, ADCY2, ADCY9, ADSS1, AGBL1, AGL, AGPAT5, AK1, AKAP6, ALAS1, ALDOA, ALK, ALKBH5, ALPK2, ALPK3, AMOT, AMPD1, ANGPTL7, ANK1, ANK3, ANKRD1, ANKRD2, ANKRD23, ANKRD6, ANKRD9, ANO5, APOBEC2, AQP4, ARFGAP2, ARIH2, ART3, ARX, ASB1, ASB12, ASB14, ASB15, ASB16, ASB18, ASB2, ASB4, ASB5, ATCAY, ATF4, ATG4D, ATG9A, ATP1A2, ATP2A1, ATP2B2, ATP5MC1, ATP8A1, B3GALNT2, B3GALT1, B3GAT1, B4GALNT3, BACH2, BAG2, BCL2L13, BCL7A, BCS1L, BEST3, BIN1, BLCAP, BOLL, BPGM, BTBD1, BZW2, CA14, CA3, CACNA1S, CACNA2D1, CACNA2D2, CACNB1, CACNG1, CACNG4, CACNG7, CALM3, CALML6, CAMK2A, CAMK2B, CAMSAP1, CAND2, CAP2, CAPN3, CARNS1, CASQ1, CASQ2, CASTOR2, CASZ1, CAV3, CAVIN4, CBLN4, CBR1, CCDC13, CCDC138, CCDC197, CCDC88C, CCDC92, CDC34, CDH15, CDNF, CECR2, CEP85, CEP97, CHMP4C, CHRDL2, CHRNA1, CHRNB1, CHRND, CHRNE, CIART, CIPC, CKM, CKMT2, CLCN1, CLCN4, CLCNKA, CLIC5, CLIP1, CLIP4, CMBL, CMSS1, CMYA5, CNBP, CNKSR1, CNKSR2, COL11A2, COL4A4, COQ8A, CORO6, COX6A2, COX7A1, CPEB3, CRAT, CREM, CRHR1, CRKL, CRYAB, CSRNP3, CSRP3, CST6, CTDNEP1, CTNNA3, CTXN3, CUEDC1, CUTC, CXXC5, CYB5R1, CYP4F2, DAPK2, DBNDD2, DCAF6, DDC, DDIT4L, DDO, DEAF1, DES, DET1, DHDH, DHRS7C, DIRAS1, DKK1, DLG2, DMAC2, DMD, DNAJB5, DOK5, DOK7, DPP9, DTNA, DUSP22, DUSP26, DUSP29, DUSP3, DUSP8, DVL1, DYNC1I1, DYRK1B, E2F6, EDA2R, EEF1A2, EGLN3, EMC9, ENHO, ENO3, ENTREP1, EPM2A, EPN1, ERBB4, ERFE, ESRP2, ESRRB, ESRRG, ETV4, EYA4, FABP3, FAHD1, FAIM2, FAM131B, FAM171A2, FAM174A, FAM184A, FAM229B, FAM43B, FAM78A, FASTKD4, FBN3, FBP2, FBXL4, FBXO31, FBXO40, FEM1A, FGF11, FGF13, FGFR4, FHIP1A, FHL1, FHL3, FHOD1, FHOD3, FITM1, FNDC5, FOXN4, FOXO4, FOXO6, FRAS1, FREM2, FRZB, FSD2, FUZ, FZD7, FZD9, GAB2, GADL1, GALNT14, GALNT17, GAMT, GANC, GAPDH, GAREM2, GARIN5A, GBA2, GCGR, GDF11, GGT7, GLT1D1, GMPR, GOLGA7B, GOT1, GOT2, GPD2, GPI, GPR157, GPR19, GPRC5C, GPT, GRB10, GREB1, GRIP2, GRM4, GRTP1, GUCD1, GYS1, HABP2, HCFC1R1, HDAC11, HHATL, HIF1AN, HJV, HMCN2, HOMER1, HOMER2, HOXD1, HOXD8, HOXD9, HPCAL4, HRAS, HRC, HRH2, HS3ST5, HSF1, HSPB1, HSPB2, HSPB6, HSPB7, HSPB8, IDH2, IFITM10, IFNLR1, IGDCC4, IGFN1, IGSF9B, INCA1, INHA, INPPL1, INSC, IPO13, ITGA7, ITGB6, IVNS1ABP, JPH1, JPH2, JSRP1, KBTBD12, KBTBD13, KCNA7, KCNB1, KCNC4, KCNG2, KCNIP2, KCNJ11, KCNJ12, KCNN3, KCNQ4, KCNT1, KEAP1, KIF1C, KIF22, KIF4A, KIF6, KLF10, KLHDC3, KLHL21, KLHL23, KLHL30, KLHL33, KLHL34, KLHL38, KLHL40, KLHL41, KPNA3, KREMEN1, KY, L2HGDH, LARGE1, LBX1, LDB3, LDHA, LIN7B, LINGO1, LIPG, LMBR1L, LMCD1, LMO7, LMOD1, LMOD2, LMOD3, LRP3, LRP4, LRRC14B, LRRC15, LRRC2, LRRC20, LRRC30, LRRC39, LRRC56, LRRC72, LRRN1, LRRTM3, LYNX1, LZTS3, MACROD1, MAFA, MAP2K2, MAP2K6, MAP3K20, MAP3K7CL, MAP7D1, MAPK12, MAPK6, MAPKAPK2, MAPKAPK3, MAPRE2, MAPRE3, MAPT, MAST2, MAX, MAZ, MB, MBD3, MCAT, MCHR1, MCU, MDH2, MED31, MEF2C, MEF2D, METTL21C, MFN2, MIB2, MICAL3, MIEF2, MKNK2, MLF1, MLIP, MLLT11, MLLT6, MLXIP, MLYCD, MN1, MOGAT1, MPI, MPP7, MRLN, MROH5, MRPS25, MSI2, MSRA, MSRB1, MSTN, MUSK, MUSTN1, MYADML2, MYBPC1, MYBPH, MYF6, MYH7B, MYL1, MYL11, MYL2, MYL3, MYL6B, MYLK2, MYLK4, MYMK, MYO18B, MYOD1, MYOG, MYOM1, MYOM2, MYOM3, MYOZ2, MYOZ3, MYPN, NACA, NANOS1, NCAM1, NCDN, NDUFB7, NDUFB9, NEB, NEDD4L, NEURL1, NEXN, NFATC1, NFE2L1, NFIX, NIM1K, NKAIN1, NKIRAS1, NMRK2, NNT, NOC4L, NOL3, NOS1, NPEPL1, NPLOC4, NPNT, NRAP, NT5C1A, NT5DC3, NT5M, NTMT2, NUDCD3, NXN, OBSCN, OBSL1, OPCML, OSBP2, OSER1, OTUD1, OTUD7B, P2RX5, PABPC4, PACSIN3, PADI2, PANX2, PARVB, PDE4A, PDE4C, PDE4D, PDE4DIP, PDK2, PDLIM3, PDLIM5, PDLIM7, PDZRN3, PEBP4, PERM1, PEX5L, PFKFB1, PFKFB3, PFKFB4, PGAM2, PGK1, PGM1, PGM2L1, PGPEP1L, PHKA1, PHKB, PHKG1, PHOSPHO1, PINK1, PIP4K2B, PITX1, PITX2, PITX3, PKIA, PKM, PKNOX2, PLAAT1, PLCD4, PLCL2, PLEC, PLIN5, PLN, PLPP7, PM20D2, PNCK, PNMT, POLG, POLR2I, POPDC1, POPDC2, POPDC3, PPARGC1A, PPDPFL, PPFIBP2, PPM1J, PPP1R12B, PPP1R14C, PPP1R1A, PPP1R27, PPP1R3A, PPP1R3F, PPP2R3B, PRKAA2, PRKAB2, PRKAG3, PRKCQ, PRKCZ, PRR32, PRR33, PRR5, PRRT3, PRSS33, PRUNE1, PSCA, PSKH1, PSME4, PSTPIP2, PTP4A3, PYGM, RAB11FIP3, RAB12, RAB3A, RABGGTA, RAD23A, RAD52, RAMP1, RAPGEF1, RAPSN, RBFOX1, RBM20, RBM24, RBM38, RCAN1, REPIN1, RGS14, RHPN1, RILPL1, RMND5A, RNASE13, RNF123, RNF144B, RNF34, RORC, RPL3L, RRAD, RRAGD, RSPO2, RTN2, RXFP2, S100A1, S100A2, SAMD11, SAR1B, SBK1, SBK2, SCHIP1, SCN1B, SCN4A, SCN4B, SCRIB, SEC14L5, SEC31B, SEL1L3, SELENOO, SEMA4D, SEMA6C, SGCA, SGCD, SGCG, SGSM3, SH3BGR, SH3RF2, SHISA2, SHISA4, SIX2, SIX4, SLC16A10, SLC16A3, SLC16A6, SLC22A16, SLC25A11, SLC25A12, SLC25A4, SLC27A1, SLC29A2, SLC2A4, SLC30A3, SLC37A4, SLC43A2, SLC6A1, SLC6A8, SLC7A10, SLC8A3, SLC9A2, SLC9A5, SLC9D1, SLCO3A1, SLCO5A1, SLN, SMIM11, SMPX, SMTNL1, SMTNL2, SMYD1, SMYD2, SNAI3, SNTA1, SNTB1, SOX11, SOX6, SOX9, SPATA2, SPECC1, SPTB, SRF, SRL, SRPK3, ST8SIA2, ST8SIA5, STAC3, STAMBPL1, STARD10, STARD7, STAT5B, STBD1, STRADB, STRIP2, STRN4, SVIL, SYNC, SYNGR1, SYNGR2, SYNM, SYNPO, SYNPO2, SYPL2, TACC2, TBX15, TCEA3, TECRL, TESK1, TFDP2, TFEB, THAP11, THOP1, THRA, TM6SF1, TMCC1, TMEM120B, TMEM143, TMEM145, TMEM182, TMEM184A, TMEM266, TMEM38A, TMEM38B, TMEM52, TMOD4, TMT1A, TMT1B, TMUB1, TNFRSF12A, TNFRSF19, TNNC1, TNNC2, TNNI1, TNNI2, TNNT1, TNNT3, TOB1, TOB2, TOM1, TP63, TPI1, TPM1, TPM2, TPPP2, TRIM45, TRIM54, TRIM55, TRIM63, TRIM7, TRIM72, TSPYL6, TTC9, TUBA4A, TUBA8, TUBG1, TWF2, TXLNB, UBALD1, UBE2D1, UBE2G1, UBE2O, UBE2QL1, UBE3A, UBE3C, UBFD1, UBQLN2, UBR3, UCHL1, UCP3, ULK1, UNC45B, UNC93A, USP13, USP2, USP28, USP38, VDAC3, VGLL2, VIPR1, VSTM2L, VTCN1, VWA7, WASHC1, WDTC1, WFIKKN2, WIPI1, WNK2, WNT4, WWP1, XIRP1, XIRP2, XK, YBX3, YIPF7, YPEL3, YTHDF1, ZBTB18, ZCCHC12, ZCCHC24, ZER1, ZIC4, ZNF358, ZNF579, ZNF641, ZNF672, ZNF703, ZNF750, ZNF774, ZNF784, ZNF853, ZNF865, ZNRF1
